Paper: PMC9902117
Gene lists read by software from the paper's tables and supplementary files (Rummagene). Names were converted to human gene symbols, whatever the organism studied; row order is not kept.

Column: CMMM2023-1553408.nxml--Gene_locus
Caption: IDH1p53PTENMGMT1p/19q codeletionTERTBRAFPIK3CAATRXEGFR
Genes (8): IDH1, MGMT, TERT, EGFR, PTEN, BRAF, ATRX, PIK3CA
